Paper: PMC12092741 (part 4 of 8)
Gene lists read by software from the paper's tables and supplementary files (Rummagene). Names were converted to human gene symbols, whatever the organism studied; row order is not kept.

Column: 41467_2025_59333_MOESM12_ESM.xlsx-Supplementary_Data_10-Unnamed_17
Genes (1782): ABCA13, ABCA3, ABCA4, ABHD14A, ABHD15, ABHD16A, ABHD16B, ABHD17C, ABO, ABR, ABRA, ABTB2, ACACB, ACADS, ACAP1, ACAP3, ACMSD, ACOX2, ACP7, ACSBG2, ACSF2, ACTB, ACTC1, ACTG1, ACTG2, ACTN2, ACTRT2, ADAM11, ADAM32, ADAMTS12, ADAMTS17, ADAMTS2, ADAMTS3, ADAMTS7, ADAMTS9, ADAP1, ADCK2, ADCY1, ADCY3, ADCY7, ADCY9, ADCYAP1R1, ADGRA3, ADGRB1, ADGRD1, ADGRD2, ADHFE1, ADIRF, ADORA2A, ADORA2B, ADRA1D, ADRB3, AEBP1, AFF4, AGAP2, AGFG2, AGMAT, AGO4, AGPAT5, AGRN, AHCY, AHDC1, AHRR, AIF1L, AIFM2, AIG1, AIRIM, AKAP8L, ALDH2, ALKAL2, ALOX5, ALPK3, ALPP, AMZ1, ANAPC5, ANGPT1, ANGPT4, ANK1, ANKDD1A, ANKFN1, ANKRD11, ANKRD33B, ANKRD34A, ANKRD35, ANKRD44, ANKRD52, ANKS1A, ANKS3, ANO4, ANP32B, ANXA4, AOAH, AP2A2, APCDD1, APOBEC1, APOM, AQP1, AQP5, ARAP1, ARAP3, ARF5, ARHGAP12, ARHGAP22, ARHGAP40, ARHGAP44, ARHGAP45, ARHGDIA, ARHGEF10, ARHGEF17, ARHGEF28, ARHGEF3, ARHGEF35, ARHGEF5, ARID5A, ARL4C, ARMC9, ARNT2, ARPC1B, ARRDC1, ARSG, ARSI, ART4, ASB16, ASGR1, ASPHD2, ASPRV1, ASPSCR1, ATAD3C, ATAT1, ATF3, ATOX1, ATP10A, ATP6V0A2, ATP6V1B1, ATP8A2, ATP8B3, ATP9A, AVP, AVPR1B, AZGP1, B3GLCT, B3GNT7, B4GALNT1, B4GALNT3, B4GALNT4, B4GALT2, B4GALT5, B4GALT7, BAG3, BAHCC1, BANF2, BARHL2, BARX2, BCAT1, BCL2, BCL9L, BEAN1, BEND6, BEST4, BGLAP, BHLHE41, BICC1, BICDL2, BMP2, BMP6, BMPR1A, BMPR2, BNIP3, BOC, BOP1, BPIFA2, BRAP, BRAT1, BRD3OS, BRF1, BTBD18, BTBD19, BTBD2, BTBD8, BTC, BTG2, BTNL2, BTNL9, C10orf95, C14orf180, C19orf38, C1QA, C1RL, C1orf115, C1orf21, C1orf216, C22orf15, C2CD2, C3, C3orf18, C3orf70, C5orf34, C8orf33, CA3, CA4, CACNA1B, CACNA2D1, CACNA2D3, CACNA2D4, CAMKMT, CAMSAP2, CAMTA1, CAPG, CAPN11, CAPN5, CAPN8, CARD10, CARD11, CARD14, CARS2, CASQ1, CASTOR1, CAVIN1, CBARP, CBFA2T3, CBLN4, CBR4, CBX7, CCDC102A, CCDC102B, CCDC149, CCDC183, CCDC198, CCDC27, CCDC40, CCDC47, CCDC57, CCDC60, CCDC71, CCDC85C, CCDC88B, CCDC88C, CCDC92, CCDC97, CCL16, CCN2, CCNF, CCNI2, CCNJL, CCR7, CD300E, CD48, CD86, CD9, CDADC1, CDAN1, CDC42BPB, CDC42BPG, CDCA3, CDCA5, CDCP2, CDH1, CDH15, CDH16, CDK14, CDK15, CDK16, CDK3, CDK5R2, CDO1, CDYL2, CEACAM16, CEL, CELF5, CELSR1, CEP15, CEP70, CES4A, CETP, CFAP46, CFAP77, CGB8, CGN, CGNL1, CHAF1A, CHCHD5, CHCT1, CHD1L, CHD5, CHD8, CHMP4C, CHMP6, CHRD, CHRM1, CHRM5, CHST1, CHST11, CHST13, CHST3, CHST5, CHST9, CHSY3, CIBAR1, CILP, CIMIP1, CKB, CLASRP, CLCN1, CLDN15, CLEC3B, CLIC1, CLNK, CLPTM1, CLSPN, CLVS1, CNFN, CNIH2, CNOT12, CNOT3, CNPPD1, CNR2, COG1, COL18A1, COL23A1, COL26A1, COL4A1, COL5A1, COL6A2, COL9A2, COMMD4, COPZ1, CPEB1, CPNE2, CPNE5, CPXM1, CRACDL, CRACR2B, CREB3L1, CRIM1, CRLF1, CRY1, CRYGC, CRYGN, CRYL1, CSNK1G2, CSNK2B, CSRNP1, CST6, CTDSPL2, CTRL, CTSZ, CUEDC1, CXCL3, CXXC5, CYB5R2, CYB5R5, CYP1A1, CYP26B1, CYP27C1, CYP7B1, CYTH4, CYTL1, DAAM2, DAGLA, DAPK1, DAPK2, DAW1, DBP, DCAF5, DCBLD1, DCC, DCHS1, DCK, DCTN2, DCTN6, DCUN1D1, DDAH2, DDIT4, DDX6, DEFB124, DEFB134, DERA, DGAT2, DHCR24, DHRS11, DHRS3, DHRS7B, DHRS7C, DHX37, DHX58, DIP2C, DIPK1A, DISP2, DISP3, DLEU7, DLG5, DLGAP2, DLK1, DLX3, DMRTB1, DMTN, DNAAF5, DNAH17, DNAH2, DNAH6, DNAH7, DNAJB6, DNAJC14, DNAJC3, DNHD1, DNPEP, DOCK2, DOCK3, DOCK6, DOP1B, DOT1L, DPYSL5, DRC1, DRC12, DRC7, DRC9, DSCAML1, DTX4, DUOX2, DUS2, DUSP22, DUSP7, DYNC1LI1, EBF4, ECHDC2, EDEM1, EDIL3, EEF2, EEPD1, EFCAB11, EFCC1, EFNA5, EFNB1, EFR3B, EGR4, EHBP1L1, EHD1, EHD4, EHF, EIF2S2, ELL2, ELL3, ELOVL2, ELP3, EML6, EMP1, EMP2, ENGASE, EPAS1, EPHA2, EPHB3, EPS15, ERF, ERN1, ERO1B, ESR1, ESRP2, ESRRG, ETF1, ETFBKMT, ETHE1, ETS2, ETV5, ETV6, EVA1A, EVL, EXD3, EXOC6B, EXT1, F11, F12, F2RL3, F3, FA2H, FAAH, FAAP20, FADD, FAF1, FAIM2, FAM107B, FAM114A1, FAM131C, FAM163A, FAM168A, FAM171A2, FAM174B, FAM180B, FAM181B, FAM193A, FAM194C, FAM219B, FAM43A, FAM43B, FAM53B, FAM81B, FAM8A1, FARSA, FAT1, FAT3, FBN1, FBRSL1, FBXL14, FBXL18, FBXO17, FCHSD1, FCRL6, FEM1A, FER1L6, FERMT1, FFAR4, FGD5, FGF10, FGF12, FGF14, FGF19, FGF23, FHIP2B, FILIP1, FKBPL, FLOT1, FLRT2, FLT1, FLT3, FMNL2, FNBP4, FNDC1, FOS, FOXD2, FOXD4, FOXF1, FOXI2, FOXK1, FOXK2, FOXP1, FOXR2, FRMD4A, FRMD5, FRMD8, FRS3, FSTL1, FSTL3, FTH1, G0S2, GABRG3, GAK, GAL3ST2, GAL3ST3, GALK1, GALNT2, GALNT9, GAREM2, GAS7, GATA5, GATA6, GBGT1, GCNT3, GDF10, GDPD5, GEMIN5, GFPT2, GGT1, GIPR, GLI2, GLIS1, GLS, GLS2, GLYAT, GMDS, GMPR, GNA11, GNA12, GNA14, GNA15, GNAQ, GNG7, GNMT, GOLIM4, GP1BA, GPANK1, GPC1, GPC6, GPD1L, GPI, GPR132, GPR137B, GPR142, GPR37L1, GPR62, GPR65, GPRIN1, GPS2, GPT, GPX3, GPX7, GRAMD2A, GRID2, GRIK4, GRIN2C, GRIN3B, GRK5, GRTP1, GSS, GTF3C1, GUCA1A, GUCY2D, GULP1, GUSB, GZMB, H3-4, H4C6, H6PD, HAAO, HACL2, HAL, HAPLN3, HAPLN4, HAUS7, HDAC4, HEATR3, HECTD3, HEXA, HEYL, HIBADH, HIGD1C, HIP1, HIVEP2, HK2, HLA-DPA1, HLA-E, HLA-G, HLCS, HLF, HOXA13, HOXB2, HOXB3, HOXB4, HOXB7, HOXD10, HOXD12, HOXD9, HPCAL1, HPDL, HRCT1, HS6ST1, HSBP1L1, HSD11B2, HSD17B4, HSPB1, HSPG2, HTR3B, HTRA3, IDO2, IER3, IER5, IFFO2, IFI35, IFITM3, IFT140, IGF2BP3, IGSF9B, IKZF1, IL12A, IL17D, IL1A, IL1RAPL2, IL3, IL4R, INIP, INPP5A, INSYN1, INTS1, INTS13, INTS15, IQSEC1, IRAK2, IRF8, IRS1, IRS2, ISG15, ISG20, ISG20L2, ITGA2B, ITGA9, ITGAE, ITGAX, ITPKA, ITPKB, ITPR2, ITPR3, ITPRIP, IVL, JADE2, JAK1, JAKMIP1, JAKMIP3, JAM3, JARID2, JMY, KANK2, KANK4, KAZALD1, KBTBD11, KCMF1, KCNA10, KCNF1, KCNH3, KCNIP3, KCNK15, KCNK3, KCNK9, KCNN2, KCNQ1, KCNS1, KCNT1, KCTD5, KDM4B, KDM4C, KHDRBS3, KIAA0319L, KIAA0513, KIAA0753, KIAA0930, KIAA1217, KIAA1614, KIF12, KIF13B, KIF19, KIF26A, KIF26B, KIF3C, KIF5C, KIF6, KIF7, KIR2DS4, KL, KLC3, KLF13, KLF14, KLF16, KLHDC7B, KLHDC8A, KLHL17, KLHL20, KLHL21, KLHL26, KLHL30, KLHL34, KLHL36, KMT2C, KNDC1, KPNA3, KPNA5, KPNB1, KRABD3, KRABD5, KRT1, KRT3, KRT8, KRTAP11-1, KRTAP5-11, KRTAP6-3, KSR1, KY, L3MBTL4, LAG3, LAMB1, LAMB4, LAMC3, LAPTM5, LARP4B, LARS2, LCK, LCN10, LCN6, LDLRAD2, LDLRAD3, LECT2, LEFTY2, LETM1, LGALS2, LGALS3BP, LGALS9C, LGI1, LHX4, LHX8, LILRA1, LIMD1, LIMD2, LIN9, LINGO3, LMAN1, LMAN2, LMF1, LMNTD1, LMO3, LMO4, LMTK1, LNX1, LONP1, LONP2, LOXL4, LPAR3, LPCAT1, LPP, LRP11, LRP5, LRP6, LRRC47, LRRC4C, LRRC56, LRRC71, LRRFIP1, LSAMP, LSM2, LSM7, LTBP1, LTBR, LTV1, LY6G5C, LYPD6B, LZTS2, M1AP, MACF1, MACIR, MACROD1, MAGEB18, MAGI2, MAML2, MAML3, MAN1C1, MAN2A2, MAP1A, MAP1S, MAP2K4, MAP2K7, MAP3K6, MAP4K2, MAP6, MAP6D1, MAP7, MAPK10, MAPK13, MAST1, MAST3, MATN1, MBD3, MBD6, MBOAT2, MCCC1, MCCD1, MCF2, MCF2L2, MCM2, MCOLN3, MCTP1, MECOM, MED20, MEDAG, MEGF11, MEGF6, METAP1D, METRNL, METTL24, MEX3A, MFAP4, MGARP, MGAT3, MICAL2, MID1, MIER2, MIGA2, MINDY4, MINPP1, MIP, MLLT1, MLST8, MMP11, MMP15, MOB3A, MOGAT3, MORN1, MPDZ, MPP2, MPP4, MPPED1, MRC2, MROH6, MRPL23, MRPS22, MRPS27, MRPS7, MRTFA, MSC, MSMP, MST1R, MSX1, MT2A, MTA1, MTA3, MTCH2, MTCL2, MTF1, MTMR10, MTNR1B, MTSS1, MTSS2, MUC2, MUC5B, MUC6, MUCL3, MVB12B, MXRA5, MXRA8, MYBPC3, MYC, MYCBP2, MYCN, MYG1, MYH10, MYH6, MYH7B, MYL10, MYL3, MYL5, MYLK3, MYLK4, MYMK, MYNN, MYO16, MYO1E, MYO3A, MYO6, MYOM3, MYRF, NAB2, NACAD, NACC2, NADSYN1, NAGLU, NAGPA, NALCN, NAP1L4, NAV1, NAV2, NBEA, NCAM2, NCAPD2, NCAPG2, NCAPH, NCLN, NDST1, NDUFAF4, NDUFC1, NDUFC2, NDUFS5, NEIL1, NELFB, NEU1, NEURL1, NEURL1B, NEURL3, NEUROD1, NEXN, NFIX, NGB, NGEF, NGF, NGFR, NHLRC4, NINL, NIPAL4, NIT2, NKAIN2, NKAIN3, NKD1, NKX2-6, NKX2-8, NLRC5, NMNAT3, NMUR1, NOC2L, NOD2, NOL3, NOSIP, NOTCH1, NOTCH3, NOTCH4, NOTUM, NPAP1, NPB, NPEPPS, NPHP4, NPHS2, NPTXR, NR1H2, NR2F6, NRARP, NRBP2, NRG1, NRL, NRM, NRSN2, NRTN, NSMCE1, NSMCE2, NT5C, NT5DC1, NT5M, NTHL1, NTN3, NUB1, NUDT11, NUDT17, NUDT18, NUDT8, NUFIP2, NUMA1, NUMBL, NUP133, NUP210, NWD1, NXN, NXPE1, NXPH3, NYAP1, NYAP2, OAF, OBSCN, OCLN, ODAD4, OGFOD2, OLFML2A, OR13J1, OR1N1, OR2B6, OR2C3, OR9Q1, ORAI3, OSBPL6, OSER1, OTOF, OTOP2, OTOP3, OTOS, OTP, OTUD7A, OTUD7B, OXT, P2RX7, P3H3, P3H4, P4HB, PABPC1L, PACSIN1, PADI1, PAG1, PANX3, PAQR3, PAQR9, PARD3, PARD6G, PATE1, PATJ, PATL2, PAX1, PAX6, PBX1, PBX4, PCDH17, PCDHB7, PCF11, PCGF2, PCGF3, PCNX2, PCNX3, PCSK1, PCSK2, PCSK5, PDCD1, PDCD11, PDCL2, PDE1B, PDE6A, PDGFRB, PDIA2, PDLIM1, PDRG1, PDS5B, PDXK, PDZD2, PDZD8, PDZD9, PDZRN3, PDZRN4, PEBP4, PELI1, PELP1, PEX14, PFKFB2, PFKFB3, PFKFB4, PFKP, PGF, PGS1, PHETA1, PHETA2, PHF13, PHLDA3, PHYKPL, PIEZO1, PIGR, PIK3C2B, PIK3CD, PIK3R1, PIK3R2, PIK3R5, PIK3R6, PINK1, PIP, PIP5KL1, PITPNA, PITPNM2, PIWIL3, PKD1L1, PKD2L2, PKIB, PKNOX2, PLA2G1B, PLAAT4, PLCH1, PLCL2, PLD2, PLD5, PLD6, PLEKHA6, PLEKHA7, PLEKHG1, PLEKHG4B, PLEKHG7, PLEKHH1, PLEKHH2, PLIN4, PLK3, PLLP, PLOD3, PLPPR3, PLXNA2, PLXNC1, PLXND1, PMP22, PNLIPRP2, PNMA8B, PNPLA2, PNPT1, PODXL2, POGLUT3, POLE, POMGNT2, POU3F3, PPARGC1B, PPDPFL, PPL, PPM1F, PPM1H, PPP1R10, PPP1R13B, PPP1R14A, PPP1R27, PRDM11, PRDM14, PRDM5, PRDM6, PRICKLE1, PRICKLE2, PRIM1, PRKAG2, PRKAR2B, PRKCA, PRKCG, PRKCZ, PRKG2, PRLH, PRLR, PRMT2IP, PRODH, PRODH2, PROX1, PRP4K, PRPF8, PRPH2, PRR29, PRRC2A, PRRC2B, PRRT1, PRSS16, PRSS27, PRSS33, PRSS54, PRTFDC1, PRUNE1, PRXL2A, PSD, PSD3, PSG2, PSKH1, PSMB11, PSMD6, PSORS1C2, PSPN, PTDSS2, PTGDR2, PTH1R, PTH2R, PTK6, PTMS, PTPN6, PTPRCAP, PTPRE, PUSL1, PXDN, PYM1, QTGAL, RAB15, RAB17, RAB20, RAB30, RAB32, RAB37, RAB3B, RAB40C, RAB7A, RAC2, RAD21, RAD51AP2, RAD51B, RAD52, RADIL, RAI1, RALA, RANBP17, RAPGEF5, RAPGEFL1, RASA3, RASAL1, RASGEF1C, RAVER1, RBM20, RBM45, RBP3, RBP4, RBPJL, RBPMS2, RDX, REM2, RENBP, RFTN1, RFX1, RFX4, RFX8, RGCC, RGS14, RGS17, RHAG, RHBDL3, RHCG, RHOD, RHOU, RIMS4, RIN2, RIN3, RINL, RNASE7, RNF11, RNF130, RNF144A, RNF144B, RNF166, RNF175, RNF208, RNF220, RNF25, ROBO3, ROPN1B, RORA, RPA2, RPF1, RPH3AL, RPL15, RPL3L, RPN1, RPS15, RPS6KA2, RPS6KL1, RRAGD, RSBN1L, RSL1D1, RSPH9, RUBCNL, RUNX3, RXRA, RYBP, RYR2, RYR3, S100A10, S100A5, S100A6, S100B, SAC3D1, SACK1C, SACK1D, SACK1E, SAMD10, SAMD11, SAMD14, SAPCD1, SAPCD2, SBK1, SBNO2, SCAP, SCHIP1, SCIMP, SCMH1, SCN10A, SCN1B, SDC2, SDC3, SDE2, SDHAF1, SDK1, SEC14L3, SEC22B, SEC31B, SECTM1, SEL1L3, SELENOW, SEMA4A, SEMA6B, SEMG1, SERGEF, SERP2, SFSWAP, SGPL1, SGSH, SH2B3, SH2D6, SH3BP1, SH3BP4, SH3GL1, SH3GLB2, SH3PXD2A, SH3PXD2B, SH3RF3, SH3TC1, SH3TC2, SHANK1, SHANK2, SHB, SHC4, SHD, SHF, SHFL, SHKBP1, SIGLEC15, SIM1, SIN3B, SIPA1L1, SIX2, SIX3, SIX5, SKAP2, SKI, SKIDA1, SLC11A1, SLC12A6, SLC12A9, SLC15A1, SLC16A1, SLC16A3, SLC16A8, SLC19A1, SLC19A3, SLC1A6, SLC24A2, SLC24A3, SLC25A1, SLC25A18, SLC25A20, SLC25A23, SLC25A33, SLC25A38, SLC25A42, SLC25A43, SLC25A47, SLC27A1, SLC2A1, SLC2A12, SLC2A5, SLC30A3, SLC33A2, SLC34A3, SLC35E3, SLC35F3, SLC37A1, SLC38A11, SLC38A8, SLC38A9, SLC40A1, SLC41A1, SLC43A1, SLC43A2, SLC44A4, SLC45A3, SLC4A1, SLC4A11, SLC51B, SLC5A11, SLC5A7, SLC60A1, SLC6A13, SLC6A18, SLC6A3, SLC7A5, SLC8A2, SLC9A1, SLC9A9, SLCO4A1, SLFN12L, SLIT1, SLX4, SLX9, SMAP2, SMC1A, SMCR8, SMO, SMPD3, SMUG1, SMYD4, SNAI3, SND1, SNED1, SNRPE, SNTB2, SNX25, SNX29, SNX4, SOAT2, SOBP, SOCS2, SOD1, SORBS3, SORL1, SOSTDC1, SOX13, SOX15, SOX18, SOX7, SP6, SPA17, SPATA20, SPATS1, SPC24, SPEG, SPINDOC, SPIRE2, SPNS2, SPOCK1, SPPL2A, SPSB1, SPTB, SPTBN2, SPTBN4, SPTBN5, SPTLC3, SPTY2D1, SRC, SRD5A3, SRF, SRRM3, SRRM4, SRSF12, SSR1, SSTR1, SSU72, ST8SIA1, STARD10, STARD13, STARD7, STAT5A, STAT5B, STC1, STK10, STK11, STK24, STK25, STK32B, STK32C, STK40, STMN2, STMN3, STOML2, STOX2, STPG1, STX12, STX1B, SUCLG2, SYCE1L, SYN3, SYNE3, SYNGAP1, SYNGR1, SYNJ2, SYNPO2L, SYT12, SYT6, SYT7, SYT9, SYTL1, SYTL3, TAAR9, TACR2, TAF10, TAF8, TAFA2, TAFA5, TAS1R3, TBATA, TBC1D1, TBC1D16, TBC1D2, TBC1D22B, TBC1D24, TBC1D4, TBCD, TBKBP1, TBL1XR1, TBX10, TC2N, TCAP, TCEA2, TCEA3, TCERG1L, TCF15, TCF7, TCFL5, TCN2, TEAD3, TECPR1, TECTA, TEKTL1, TELO2, TENM4, TENT5B, TENT5C, TEX101, TEX2, TFAP2A, TFAP2E, TGFBR3, TGIF2, THBS3, THSD7A, THSD7B, THUMPD1, TIMP2, TKFC, TLR5, TLR9, TM4SF4, TM4SF5, TMC2, TMC8, TMCC2, TMCO6, TMED3, TMEM102, TMEM117, TMEM120B, TMEM121, TMEM131, TMEM132D, TMEM145, TMEM151B, TMEM181, TMEM184A, TMEM190, TMEM200B, TMEM208, TMEM216, TMEM229B, TMEM39A, TMEM59, TMEM63B, TMEM63C, TMEM86A, TMEM9B, TMPRSS13, TMPRSS6, TMTC1, TNFRSF10A, TNFRSF1A, TNFRSF1B, TNNC2, TNS1, TNS3, TNXB, TOLLIP, TOM1L1, TOMM20L, TOP1MT, TOX, TP53RK, TPBG, TPH2, TPM4, TPRG1, TPRG1L, TRABD, TRAF1, TRAM2, TRERF1, TRH, TRIB1, TRIM11, TRIM15, TRIM26, TRIM31, TRIM40, TRIM50, TRIM56, TRIM67, TRIO, TRIP10, TRIP6, TRMT11, TRPC5, TRPM2, TRPM5, TRPM6, TRPV3, TSBP1, TSC22D4, TSKU, TSNARE1, TSPAN18, TSPAN2, TSPAN5, TTC17, TTC24, TTC7B, TTC9, TTLL4, TTYH3, TUB, TUBA1A, TUBB, TUBB1, TVP23A, TXLNB, UBE2Q1, UBE2Z, UBE4A, UBTD2, UIMC1, UNC119B, UNC13D, UNC5B, UNC5D, UNKL, UPK1A, USB1, USP18, USP2, USP28, USP42, USP46, USP48, USP7, UTP25, UXS1, VAC14, VANGL1, VANGL2, VARS1, VASP, VAT1, VAT1L, VAV3, VAX2, VEGFC, VIPAS39, VOPP1, VPS18, VPS37B, VPS37C, VPS52, VSIG10L, VSIG2, VSTM2A, VTI1A, VWA2, VWA3A, VWA3B, VWA7, VWCE, VWF, WASHC5, WDFY2, WDR19, WDR24, WDR27, WDR5, WDR70, WDR86, WNT16, WNT2B, WNT5A, WNT6, WNT7A, WNT7B, WRAP73, WWC3, XK, XKR5, XKR6, XPNPEP2, XXYLT1, XYLB, XYLT1, XYLT2, YEATS2, YJEFN3, YPEL4, YWHAG, ZAP70, ZBED4, ZBTB20, ZBTB47, ZBTB7B, ZC3H12A, ZC3H12D, ZC3H3, ZCCHC14, ZDHHC1, ZFPM1, ZFPM2, ZFR2, ZFYVE21, ZFYVE28, ZIC1, ZKSCAN1, ZMIZ1, ZMYND10, ZNF142, ZNF236, ZNF251, ZNF267, ZNF280B, ZNF331, ZNF366, ZNF385D, ZNF423, ZNF496, ZNF512B, ZNF518B, ZNF528, ZNF532, ZNF57, ZNF593, ZNF609, ZNF628, ZNF710, ZNF76, ZNF764, ZNF783, ZNF787, ZNF791, ZNF827, ZNF853, ZNRF1, ZSCAN25, ZSWIM1, ZSWIM4

Column: 41467_2025_59333_MOESM13_ESM.xlsx-Supplementary_Data_11-Unnamed_31
Genes (1051): ABCA4, ABHD15, ABHD16A, ABHD4, ABTB2, ACACB, ACAP1, ACOT7, ACOX2, ACSF3, ACTN3, ADAM11, ADGRA2, ADGRB2, ADIPOQ, ADM5, AGAP2, AGRN, AHDC1, AHRR, AIM2, AIRE, AK1, AKNA, AKNAD1, ALX3, ALX4, AMOTL1, AMOTL2, ANAPC16, ANGPT4, ANKDD1A, ANKRD11, ANKRD29, ANKRD39, ANKRD44, ANKRD52, ANKRD6, ANO10, ANP32B, ANTXR2, AOPEP, AP2A2, APCDD1, APOE, AQP5, ARHGAP10, ARHGAP12, ARHGAP22, ARHGAP32, ARHGEF12, ARHGEF16, ARHGEF17, ARHGEF28, ARID3A, ARID5A, ARL4C, ARSG, ARSI, ASGR1, ASPSCR1, ATG16L2, ATOSB, ATOX1, ATP10D, ATP13A4, ATP5MG, ATP6V0E1, AVPR1B, B3GLCT, B3GNT9, BAHCC1, BAHD1, BAP1, BBS2, BCAT1, BCL3, BCL6, BCL7C, BCL9L, BCO1, BDH2, BEST2, BEST4, BGLAP, BHLHE41, BICRA, BIK, BLVRA, BMI1, BMP2, BMPR1A, BPIFB1, BTBD17, BTBD18, BTBD19, BTBD2, BTBD8, BTG2, BZW1, C12orf43, C14orf132, C15orf61, C19orf33, C1QL1, C1QTNF2, C1QTNF7, C1orf21, C1orf216, C20orf141, C2CD4A, C8orf58, CABLES1, CABP1, CABP4, CACHD1, CACNA2D4, CACNB3, CACUL1, CALHM3, CALM1, CAMKMT, CAMKV, CAPN8, CAPZB, CARD11, CARMIL2, CARS2, CASC3, CAVIN1, CBARP, CBFA2T3, CCDC136, CCDC175, CCDC40, CCDC6, CCDC85A, CCDC85B, CCDC88C, CCDC92, CCDC93, CCDC97, CCDC9B, CCL2, CCNO, CD226, CD300E, CD48, CD5, CD6, CD7, CD72, CDC42BPG, CDC42EP3, CDC42EP4, CDH23, CDIP1, CDK19, CEL, CELF1, CELSR2, CENATAC, CEND1, CEP112, CEP128, CERS4, CFAP73, CFAP77, CFAP92, CFDP1, CHADL, CHCT1, CHD5, CHD6, CHMP4C, CHN2, CHRD, CHRM4, CHRNA5, CHST1, CIBAR1, CILP, CIMIP6, CLEC3B, CMIP, CMTM8, CMYA5, CNGB1, CNN3, CNPY1, COL1A1, COL26A1, COL5A1, CORIN, CORO1C, COX14, CPEB1, CPEB3, CPEB4, CPLANE1, CPNE2, CPQ, CREG1, CRHBP, CRIM1, CRYBA1, CRYBA4, CRYL1, CSAD, CSF2, CSRNP1, CTNNA1, CUEDC1, CUL1, CXCL3, CXXC5, CYB561, CYP26B1, CYSTM1, DAP, DBNDD1, DCAF5, DCHS1, DCUN1D1, DDIT4, DENND5A, DENND5B, DES, DGKD, DGKE, DHRS11, DHRS13, DHRS3, DKK4, DLC1, DLEU7, DLK1, DNAAF5, DNAH10, DNAI2, DNAJC5B, DNER, DNHD1, DOCK10, DOCK3, DPEP2, DPF2, DSCAML1, DSG2, DUSP16, DUSP2, DUSP5, DUSP7, DYNC1LI1, EBF2, EBF4, ECE1, ECEL1, EEFSEC, EEPD1, EFCAB11, EFHC2, EFNB1, EGF, EGLN1, EGR1, EGR2, EHD4, EIF3D, ELK3, ELL2, ELL3, ELMO1, ELOVL2, EMP2, ENO1, ENOX1, EPHA2, EPHB4, EPOR, EPS8L2, ERF, ERGIC1, ERICH3, ERN1, ERO1B, ESAM, ESPN, ESRP2, ETS2, ETV2, ETV6, EZH1, F11R, F12, FAIM2, FAM110B, FAM131C, FAM163A, FAM168A, FAM169A, FAM171A2, FAM171B, FAM187B, FAM219A, FAM53B, FAM91A1, FAR2, FARS2, FAXDC2, FBN1, FBRSL1, FBXL18, FBXO17, FBXO36, FCHSD1, FGF12, FGF2, FGR, FITM2, FLI1, FLOT1, FLRT2, FLT3, FMNL1, FNDC5, FNIP2, FOS, FOSL1, FOXD4, FOXI2, FOXJ1, FOXJ3, FOXK1, FOXL2NB, FOXP1, FREM1, FSTL1, FTH1, FTO, FZD5, GAK, GALNT13, GALNT2, GALNT6, GBGT1, GCLM, GDF11, GDPD5, GFOD1, GFRA3, GJD3, GLI4, GLIS1, GLS, GMDS, GMPR, GNA11, GNA12, GNAI1, GNG12, GNG7, GNPTAB, GP5, GP9, GPR65, GPR78, GPRC5A, GPSM1, GPSM3, GRB14, GRID2IP, GRIK3, GRIN2C, GRIN2D, GRK5, GRM4, GSS, GSTA4, GUCY2D, HAAO, HACL2, HAPSTR1, HEG1, HEYL, HIVEP2, HLA-DMB, HLA-E, HLCS, HLF, HMG20B, HOMER3, HOXA10, HOXA4, HOXA6, HOXA7, HOXB2, HOXB3, HOXB7, HRC, HRCT1, HTRA3, HTT, ICAM5, IFT172, IGDCC4, IGF1R, IGFBP4, IKZF1, IL12A, IL27RA, ILDR2, INPP5A, INTS15, IPO11, IQGAP2, IQSEC1, IRS1, ISCA1, ITGA11, ITM2B, ITPKA, ITPKB, ITPKC, ITPR2, JAK1, JAK3, JAZF1, JCAD, JMJD1C, JMY, KAT6B, KAZALD1, KBTBD11, KBTBD12, KCMF1, KCNAB3, KCNH3, KCNJ4, KCNJ5, KCNK4, KCNQ1, KCNS1, KCTD12, KCTD13, KDM1B, KDM6A, KIAA0586, KIF5A, KLF7, KLF9, KLHDC8B, KLHL25, KLHL26, KLHL30, KMT5A, KRT1, KRT19, KRT2, KRT7, L3MBTL4, LAG3, LAPTM4B, LARGE2, LCK, LCN6, LDLRAD2, LDLRAP1, LEFTY1, LENG8, LETM1, LFNG, LGI1, LGI3, LGR4, LMO4, LMTK1, LOC728743, LOXL1, LOXL3, LOXL4, LPAR3, LPIN1, LPIN3, LPP, LRATD2, LRIG1, LRMDA, LRP4, LRP5, LRP6, LRRC1, LRRC56, LRRC8B, LRRFIP1, LRRN1, LRRN4, LTBP1, LYPD6B, LYSMD4, LZTS2, MACF1, MACROD1, MACROH2A1, MAFA, MAML3, MAN1C1, MAN2A2, MAP1A, MAP1S, MAP3K14, MAP3K5, MAP3K6, MAP4K2, MAP6D1, MAPK13, MAST1, MAST3, MBOAT2, MCCD1, MCM3, MCPH1, MCTP1, MDFI, MED12L, MED13L, MEGF11, MEIS1, METAP1D, METRNL, METTL24, METTL8, MFAP4, MIDEAS, MKLN1, MLLT3, MLLT6, MLXIP, MMP11, MMP15, MMP28, MMRN2, MMS19, MOB3A, MPI, MPL, MSI2, MSMP, MT2A, MTA1, MTA3, MTCH1, MTCL2, MTCL3, MTFMT, MTSS1, MTSS2, MYCN, MYCT1, MYG1, MYH10, MYL3, MYLK4, MYO16, MYO1C, MYO5C, MYPOP, N4BP1, NAB1, NAB2, NACAD, NAPA, NAPB, NAV1, NAV2, NBEA, NCK1, NDFIP1, NDUFA11, NDUFC2, NEK5, NEK7, NEURL1, NEURL1B, NEURL3, NFIL3, NFIX, NFKBID, NHERF1, NHLRC4, NHSL3, NID1, NINJ2, NIPAL4, NIPSNAP1, NKD1, NLGN2, NLK, NMUR1, NOD1, NOS3, NOTCH1, NOTCH4, NPBWR2, NR2F1, NR2F6, NRL, NRSN2, NT5C, NTN3, NUDT18, NUDT8, NUMA1, NYNRIN, OAF, OAT, OGFR, OLFML3, OMA1, OR13A1, OR6S1, OTOP3, OXT, P2RX7, PACS1, PALS1, PARP12, PARP16, PAX1, PBX1, PCCB, PCDH12, PCSK2, PCSK5, PDCD1, PDE1B, PDGFRA, PDGFRB, PDGFRL, PDIA2, PDLIM1, PDS5B, PDXK, PDZD2, PEA15, PEBP4, PELI2, PEX14, PGAP3, PGAP4, PGF, PGLYRP2, PHACTR1, PHAF1, PHC1, PHF13, PHIP, PHLDA2, PHOX2B, PI4KB, PIAS3, PIEZO1, PIGS, PIK3C2B, PIK3CA, PIK3CD, PIK3R2, PINK1, PIP4K2A, PIP5K1B, PIP5K1C, PKD2L1, PLAAT4, PLCL2, PLEKHA6, PLEKHH1, PLPPR3, PLVAP, PLXNA1, PLXNA2, PLXND1, PNMA8B, PNMT, PNPLA2, POLE, POLR1E, POLR2C, POMT2, POU2F1, POU2F2, POU3F1, POU3F3, PPARGC1B, PPM1F, PPM1H, PPP1R10, PPP1R13B, PPP1R14A, PPP1R14B, PPP1R16B, PPP1R9B, PPP2R5A, PPP6R2, PRAF2, PRCD, PRDM11, PRICKLE2, PRKCQ, PRPH, PRR35, PRRC2B, PRRT3, PRSS23, PRTFDC1, PSD, PSD3, PTDSS1, PTDSS2, PTGDR2, PTGFRN, PTGIR, PTH1R, PTMS, PURA, PXDC1, QTGAL, RAB11FIP4, RAB15, RAB17, RAB19, RAB20, RAB27B, RAB3C, RAB40C, RAB6B, RABGAP1, RAD51B, RAI1, RALA, RALGDS, RALGPS2, RARG, RASA3, RASAL2, RASSF2, RCBTB1, RCC2, RCSD1, RDX, RENBP, REXO1, RFLNA, RFTN1, RFX1, RFX8, RGS10, RGS14, RGS17, RIN1, RIN2, RIN3, RIPOR1, RMND5B, RNF11, RNF112, RNF144B, RNF145, RNF208, RNF220, ROBO4, RORA, RP1L1, RPH3AL, RPS6KA2, RPS6KL1, RSBN1L, RSPH1, RSPH9, RUSF1, RXRA, RXRB, S1PR1, SAC3D1, SALL4, SAMD11, SAMD14, SAP30BP, SBK1, SCFD2, SCN2B, SDCBP2, SDK2, SEC31B, SEL1L3, SEMA4C, SEMA6B, SERGEF, SERP2, SERPINE3, SERTAD2, SFN, SFXN5, SGF29, SGMS2, SGSH, SH2D7, SH3GLB2, SH3PXD2B, SH3RF3, SH3TC1, SH3TC2, SHB, SHFL, SIK3, SIX5, SKI, SKIDA1, SLC13A4, SLC15A4, SLC16A7, SLC19A3, SLC22A11, SLC22A5, SLC25A22, SLC25A23, SLC25A28, SLC25A30, SLC25A43, SLC27A1, SLC27A3, SLC35D1, SLC35F3, SLC37A1, SLC38A12, SLC38A2, SLC38A9, SLC41A1, SLC41A2, SLC43A1, SLC43A2, SLC44A4, SLC4A1, SLC51B, SLC6A2, SLC9A1, SLC9A7, SLC9B2, SLC9C1, SLCO4A1, SMAD7, SMARCA5, SMCO4, SMIM3, SMO, SMURF2, SND1, SNED1, SNX8, SNX9, SOCS1, SOCS2, SOCS3, SORBS3, SORL1, SORT1, SOX15, SOX18, SOX7, SP6, SP7, SPATA24, SPEF2, SPEG, SPMIP4, SPNS2, SPPL2A, SPTB, SPTBN5, SRCAP, SRCIN1, SRRM3, ST3GAL5, STAB1, STARD10, STC2, STK24, STK25, STK3, STK40, STOML1, STX1B, STXBP4, STXBP6, SVIL, SYDE2, SYNGAP1, SYNJ2, SYT7, TACC1, TAF10, TAL1, TBC1D16, TBC1D24, TBCD, TBL1XR1, TBX21, TBX6, TCAP, TCEA2, TCEA3, TCF15, TCFL5, TECPR2, TEDC1, TEK, TELO2, TESK2, TFAP2E, TIE1, TLE2, TM7SF2, TMCC2, TMEM131, TMEM145, TMEM163, TMEM17, TMEM190, TMEM256, TMEM39B, TMEM45B, TMEM62, TMIE, TMT1A, TMX1, TNFAIP8, TNFRSF8, TNRC18, TNS1, TNS3, TOMM20L, TOP1, TOR4A, TPM4, TPST1, TRADD, TRAK2, TRAP1, TRERF1, TRIM11, TRIM15, TRIM2, TRIM26, TRIM31, TRIM65, TRIM71, TRIM72, TRIO, TRPM5, TRPS1, TSC22D1, TSPAN15, TSPAN2, TSPAN5, TTBK1, TTC33, TTC38, TTC7B, TTF1, TTI1, TTLL11, TUBB, TVP23A, TXNRD1, UBA2, UBAC1, UBASH3B, UBE2E2, UCN, ULBP3, ULK3, UNC13A, UNKL, UPF1, USP10, USP42, USP48, USP7, UST, UTP25, UVRAG, VAC14, VANGL1, VARS1, VAX2, VPS37B, VTI1A, VWA7, VWF, WDR70, WDR77, WDR88, WIPF3, WNT6, WNT7B, XKR6, XKR8, XXYLT1, XYLT1, YPEL4, ZAP70, ZBTB12, ZBTB42, ZBTB7B, ZBTB8A, ZC3H12C, ZC3H3, ZC3HAV1L, ZCCHC14, ZDHHC1, ZDHHC18, ZDHHC23, ZFAND3, ZFPM1, ZFPM2, ZFYVE21, ZFYVE28, ZHX2, ZMIZ1, ZNF280B, ZNF296, ZNF311, ZNF366, ZNF395, ZNF423, ZNF433, ZNF48, ZNF536, ZNF598, ZNF608, ZNF609, ZNF658, ZNF710, ZNF740, ZNF76, ZNF792, ZNF800, ZNF827, ZNRF1, ZNRF2, ZSCAN25, ZYG11A

Column: 41467_2025_59333_MOESM14_ESM.xlsx-Supplementary_Data_12-Unnamed_31
Genes (872): ABCA4, ABHD15, ABHD16A, ABHD17C, ABO, ACACB, ACAP3, ACAT1, ACMSD, ACOX2, ACTG1, ADAP1, ADCY9, ADGRA2, ADM5, ADORA2A, ADORA2B, AEBP1, AGAP2, AHDC1, AIM2, ALKAL2, ALPK3, AMOTL1, AMZ1, ANK1, ANKDD1A, ANKFY1, ANKRD11, ANKRD33B, ANKRD34A, ANKS3, ANP32B, ANTXR1, AOAH, AP2A2, APCDD1, APOBEC1, APOE, AQP5, ARF5, ARG2, ARHGDIA, ARHGEF10, ARHGEF16, ARHGEF17, ARID3A, ARID5A, ARL8A, ARMC2, ARMH1, ARPP19, ARSG, ASB2, ASPRV1, ASPSCR1, ATAD3C, ATF3, ATOX1, ATP10A, ATP1A3, ATP6V0A2, ATP6V0E1, ATP8B3, AVP, AVPR1B, B4GALT7, BAHCC1, BCL2, BCL7C, BCL9L, BCO1, BEST4, BFSP1, BICRA, BLK, BLTP2, BMP2, BMP6, BMPR1A, BTBD18, BTBD19, BTBD2, BTBD8, BUB1, C10orf95, C11orf42, C14orf180, C1R, C1orf21, C1orf216, C8orf58, CACNA2D1, CACNA2D4, CACNB3, CALB1, CALHM1, CALM1, CAMKMT, CAMP, CAPN15, CAPN8, CARS2, CAVIN1, CBARP, CBFA2T3, CBLN4, CBR4, CBX7, CCDC102A, CCDC102B, CCDC149, CCDC177, CCDC47, CCDC85C, CCDC88C, CCDC92, CCDC97, CCDC9B, CCL16, CCR1, CCR7, CD300E, CD48, CD81, CD9, CDC42BPB, CDC42BPG, CDC42EP4, CDT1, CEBPE, CEL, CENATAC, CEP128, CERS4, CFAP251, CGN, CHCT1, CHMP4C, CHRD, CHRNA5, CHRNA6, CHST12, CHST15, CHST3, CIBAR1, CIT, CLDN15, CLEC3B, CLIC1, CLN8, CMIP, CNOT12, CNPPD1, CNTNAP1, COBL, COL14A1, COL15A1, COL18A1, COL23A1, COL26A1, COL9A2, CPEB4, CPLANE1, CPNE2, CPXM1, CRIM1, CROCC, CRYBA4, CRYL1, CSF2, CTSG, CTSZ, CXCR5, CYFIP1, DAB2IP, DCC, DCHS1, DCTN6, DDIT4, DDOST, DENND3, DHCR24, DHRS11, DHX37, DIP2C, DNAH17, DNAI2, DNASE1L3, DNHD1, DOCK10, DOCK5, DOCK6, DOP1B, DOT1L, DPM2, DPYSL5, DQX1, DRC9, DSCAML1, DUOX2, DYNC2I1, EBF1, EBF2, ECE1, EDEM1, EFCAB11, EFNB1, EHBP1L1, EHD1, EIF5A2, ELL3, ELOVL2, EMC1, EMP1, EMP2, EPAS1, EPHB3, EPHX1, ERF, ERN1, ESPNL, ETS1, ETV6, EXD3, EZH1, F12, FA2H, FAAP20, FAM110B, FAM13A, FAM180B, FAM20C, FAM53B, FAM8A1, FAT1, FAT3, FBLN5, FBN1, FBRSL1, FBXL18, FBXL7, FBXO17, FBXO27, FEM1A, FEV, FEZ1, FGD5, FGF18, FITM2, FLI1, FLOT1, FLT1, FLT3, FMNL1, FNDC5, FOS, FOXI2, FOXJ1, FOXK1, FOXK2, FRMD4A, FRS3, FRY, FSTL1, FSTL3, GAK, GAL3ST2, GALK1, GALNS, GALNT2, GALNT6, GALR3, GBGT1, GCNT2, GCNT3, GDF11, GDPD5, GEMIN5, GET4, GJD3, GLIS1, GLIS3, GLS, GMDS, GMPR, GNA12, GNA15, GNG7, GOLIM4, GP1BA, GP5, GPR142, GPR157, GPR65, GPS2, GPX7, GRIK5, GRIN2C, GRK5, GSS, GUCY2D, GULP1, H6PD, HACL2, HAL, HDAC4, HEG1, HEYL, HIP1, HMHB1, HOXA10, HOXA7, HOXB2, HOXB3, HRCT1, HS6ST1, HSCB, HSD17B8, HSPG2, HTRA3, IFFO2, IFI35, IGFBP4, IGSF9B, IL27, INPP5A, INTS15, IRF8, IRS1, IRS2, ISG20, ISG20L2, ITGA9, ITLN1, ITPRIP, JAK3, JARID2, JCAD, JMY, JTB, KAZALD1, KCMF1, KCNH3, KCNIP1, KCNN1, KCNS1, KIAA0513, KIF13B, KIF21B, KIF5A, KLF11, KLF13, KLHL30, KRT8, L3MBTL4, LAMA5, LAPTM5, LARGE2, LARS2, LASP1, LCN6, LDLRAD1, LDLRAD2, LIMD1, LIN9, LINGO3, LMF1, LMO4, LMTK1, LONP1, LOXL3, LOXL4, LPAR3, LPCAT1, LPIN1, LPP, LRMDA, LRP4, LRP5, LRP6, LRRC71, LRRC8B, LRRK1, LRRN1, LSM4, LY6G5C, LZTS2, M1AP, MACF1, MAFK, MAML3, MAN1C1, MAN2A2, MAP1A, MAP3K6, MAP4K2, MAP6D1, MAP7, MAST3, MBD3, MBOAT2, MCCC1, MCCD1, MCM2, MCTP1, MDN1, MECOM, MED12, MEGF6, METAP1D, METRNL, METTL24, MGAT5, MIER2, MLLT1, MLLT3, MMACHC, MMP28, MOB3A, MRPL23, MSMP, MT2A, MTA1, MTA3, MTCL2, MTF1, MTSS1, MTSS2, MUC6, MUCL3, MXD4, MYCN, MYH10, MYH6, MYLK4, NAB2, NADSYN1, NAGLU, NBEA, NCLN, NDFIP1, NDST1, NDUFC1, NDUFS5, NEDD9, NEIL1, NEURL1B, NEURL3, NFIX, NIPSNAP1, NLK, NLRP6, NMUR1, NOTCH1, NPDC1, NPFF, NPHP4, NPTXR, NR2F6, NRARP, NRBP2, NRL, NRSN2, NT5C, NTN1, NUDT18, NUDT8, NUP153, NXN, NXPH3, OAF, OBSCN, ORAI1, ORAI3, OSBP, OSBPL6, OXT, P2RX7, P3H3, P4HB, PADI1, PAG1, PARD3, PATL2, PAX1, PCDH12, PCSK2, PCSK5, PDCD1, PDLIM1, PDS5B, PDXK, PDZD9, PEX14, PFKFB4, PGD, PGLYRP4, PGS1, PHETA2, PHF8, PHIP, PHYKPL, PIEZO1, PIGR, PIK3R1, PIK3R2, PINK1, PIP5K1B, PITPNA, PKNOX2, PLAAT4, PLCL2, PLD6, PLEKHA6, PLEKHA7, PLEKHG1, PLEKHH1, PLPPR3, PLXND1, PNMA8B, PNMT, PNOC, PNPLA2, POLE, POR, POU2F2, POU3F3, PPARGC1B, PPL, PPP1R10, PPP1R13B, PPP1R14A, PPP1R27, PPP1R9B, PPTC7, PRAM1, PRDM11, PREP, PRICKLE1, PRKAG2, PRKAR2B, PROX1, PRPF6, PRPF8, PRPH2, PRRT3, PRSS27, PRTFDC1, PRXL2A, PSD3, PTGDR, PTGDR2, PTGDS, PTH1R, PTMS, PTPN6, PXDC1, QTGAL, RAB11FIP4, RAB17, RAB20, RAB37, RAB40C, RAC2, RAD21, RAD52, RADIL, RAI1, RALA, RALGDS, RAMP1, RARG, RASA3, RAVER1, RBM20, RBPMS2, RCC2, RCOR1, RENBP, RFLNA, RFTN1, RFX1, RGCC, RGS14, RGS17, RHBDL3, RHOD, RHOU, RILP, RIN2, RIN3, RIPOR1, RMND5B, RNASE10, RNASE2, RNF11, RNF144B, RNF166, RNF208, RNF220, ROBO1, ROBO4, RPH3AL, RPS6KA2, RPS6KL1, RRM2, RSPH1, RSPRY1, RUNX3, RUVBL1, RXRA, S100A10, S100A7A, S100P, SAC3D1, SAMD11, SAMD14, SAMD7, SAPCD2, SBF1, SBNO2, SCAP, SCIMP, SCMH1, SCRT2, SDC3, SDE2, SEC16A, SEMA6B, SERPINF1, SETD1A, SETD1B, SFN, SFSWAP, SGK1, SGSH, SH3BP1, SH3BP4, SH3BP5L, SH3PXD2A, SH3PXD2B, SH3RF2, SH3RF3, SH3TC1, SHB, SHC4, SHLD1, SHROOM2, SIX5, SKAP2, SKI, SKIDA1, SLC11A1, SLC19A1, SLC20A2, SLC24A2, SLC25A20, SLC25A23, SLC25A30, SLC27A1, SLC27A3, SLC34A3, SLC35F3, SLC37A1, SLC38A12, SLC38A9, SLC40A1, SLC41A1, SLC43A1, SLC43A2, SLC44A4, SLC45A1, SLC45A4, SLC4A1, SLC51A, SLC60A1, SLC7A14, SLC7A5, SLC9A7, SLC9C1, SLIT1, SLX9, SMG9, SMO, SNAI3, SND1, SNED1, SNPH, SNRPE, SNX25, SNX4, SOCS3, SOD3, SORCS2, SOX13, SOX15, SOX18, SP6, SPATS1, SPINDOC, SPIRE2, SPNS2, SPTB, SPTBN5, SPTLC3, SRCIN1, SRF, SSR1, SST, ST3GAL2, STAB1, STARD10, STMN3, STX1B, SUB1, SUSD6, SYCN, SYDE2, SYNE3, SYNJ2, SYNPO2L, SYT6, SYT8, SYTL3, TAF10, TAFA1, TBATA, TBC1D1, TBC1D16, TBC1D24, TBCD, TBL1XR1, TBX10, TCAP, TCEA2, TCEA3, TCF15, TCN2, TEAD3, TECPR1, TECPR2, TELO2, TERF2IP, TEX101, TEX30, TFAP2E, TIMP2, TINAGL1, TKFC, TLE2, TLN2, TLR9, TMC2, TMC8, TMCC2, TMEM102, TMEM132E, TMEM163, TMEM190, TMEM229B, TMEM243, TMEM256, TMEM63C, TMX1, TNFRSF1A, TNK1, TNS1, TNS3, TNXB, TOLLIP, TOP1MT, TOR4A, TP53INP2, TPM4, TRABD, TRADD, TRAF1, TRAF2, TRAF3IP3, TRAP1, TRHR, TRIB1, TRIM11, TRIM15, TRIM27, TRIM72, TRNP1, TRPM2, TRPM5, TRPV3, TSBP1, TSC22D1, TSKU, TSPAN2, TSPAN5, TTC7B, TTI1, TTLL4, TTYH3, TUBB, TVP23A, UBASH3B, UBE2Q1, UBE2Z, UBE4A, UBR5, UCP2, ULK3, UNC13D, UNC5D, UNC79, UNKL, USP10, USP42, USP48, USP7, UST, UTP25, VAC14, VARS1, VAV1, VPS37B, VSTM2A, VTI1A, VWA7, WDR27, WDR45B, WDR5, WDR70, WLS, WNK1, WNK4, WNT4, WRAP73, XKR6, XYLT1, YPEL4, ZAP70, ZBED4, ZBTB42, ZBTB47, ZBTB7A, ZBTB7B, ZC3H12A, ZC3H12C, ZC3H3, ZC3HAV1L, ZCCHC14, ZDHHC1, ZFPM1, ZFR, ZFYVE21, ZIC1, ZMIZ1, ZNF267, ZNF304, ZNF366, ZNF469, ZNF516, ZNF598, ZNF608, ZNF609, ZNF710, ZNF740, ZNF76, ZNF783, ZNF791, ZNHIT1, ZNRF1, ZSCAN25, ZZEF1
